Paper: PMC7835376 (part 2 of 6)
Gene lists read by software from the paper's tables and supplementary files (Rummagene). Names were converted to human gene symbols, whatever the organism studied; row order is not kept.

Column: 41467_2020_20765_MOESM6_ESM.xlsx-C_closed_4hr_repressed-Ontology
Caption: species using comparisons of RELA ChIP-seq and ATAC-seq data from mouse and cow (Fig. **3**)  Supplementary Data 3
Genes (1867): RPL39L, CDH17, BPI, FOXN2, TSPAN11, ALAS1, LEP, SLC16A6, TMEM17, NEUROG3, KRTAP17-1, ANKEF1, TPM1, C17orf67, KREMEN1, TACC1, CXCR3, TMEM229B, LGALSL, PKDCC, CCL4, GRM4, RYK, EDNRA, ALDH1L1, CRISPLD2, EMID1, TNFRSF18, SEMA3A, MIMS1, OXGR1, ZCWPW1, CLDN23, SP8, PHLDA1, CABP2, IDO2, FOXL1, PINX1, ANKS1A, BMAL1, ART3, SLC27A2, ATP8B4, KLF6, ZNF621, BMPER, TLX1, NPSR1, NTRK3, HNF4A, GPR37, CDON, OLAH, RBM20, HSPA9, CNGB1, NKD2, DTX4, CHRNA7, NDUFA12, NKX2-1, MPHOSPH6, SPAG6, SHB, PAX4, SCGB1D2, GNAQ, MYL2, PCDH1, SLC12A3, CEBPB, SNX11, FOXD2, SPSB1, CHST1, COL5A1, CPN2, IGFBP2, ERCC6L2, FOXD1, SOHLH1, IFNB1, ESCO1, BMP8A, SMARCD3, MACROH2A1, SOD3, ZDHHC14, TCF7, MYO1B, CDKN2B, C2CD4B, PRR5L, BANP, BMPR1B, CHI3L2, THOC1, NEK2, FZD8, MYLK, COMMD2, NCOR2, DISC1, TNXB, ARHGAP21, MEIG1, CRYBA1, FBLN1, SLC15A1, CCDC91, KRT33A, MRPS18A, NFASC, VRTN, MCOLN2, TMEM174, ABTB2, WIPI1, KRTAP5-11, IFIT3, CTNNA1, DMBT1, POC1A, MAP4, SLC15A2, TGM7, ELFN2, GADL1, KDM7A, PTPA, SORCS2, NKX2-2, COX6A2, EGF, GSTP1, PPFIBP2, BMP10, CA7, SYT2, ABCC4, KLF4, CAPRIN2, PPIAL4C, UBE2V2, NDFIP1, ELOVL5, ASPG, MMAA, NGEF, AXIN2, MDGA1, BRD1, CSF2RB, TRIB1, MUC22, SEMA3D, HK2, OSBPL2, ABCC8, SEMA5B, RNF135, PTN, TGFBR1, ZBTB10, NEU1, SERPINE3, SOCS3, NPAS3, PLPP7, RASSF4, KIF21B, CNTFR, LHPP, UBE2W, MPPE1, DOC2B, PGLYRP2, USP6NL, HECW1, RTP1, ARAP3, SYNM, CDYL, MMAB, ARFGEF1, PLA2G2E, MFSD6L, CXCL13, RASGEF1A, NAMPT, ITSN2, SH3PXD2A, FUNDC1, TPRA1, ERI1, KCNMA1, ENGASE, TNFRSF11A, LMO7, LAMB2, EDAR, CD58, PJA2, IL22RA2, EFNB2, ADAR, SNX10, PELI1, CR2, FCER1A, RNF19A, MAN1C1, TRIM26, LMNTD1, HYDIN, EBNA1BP2, PLXNA4, IYD, ADRA2C, NDUFA8, PEMT, TMEM176A, COL6A3, GFRA2, APOBEC3H, ZDHHC19, CYTL1, DCLK2, NCAM1, GIGYF2, MRGPRD, MBOAT2, SYF2, SNN, C11orf58, CNFN, STK33, NUBPL, ZNF706, FCHO2, DNAJC10, TNS4, COQ2, KIAA0513, AGAP1, PMS1, TRPM4, TACC3, CXCL12, ZMYM1, STARD3NL, LSM6, SLC26A9, LRTM2, HSPA6, TAF1B, PCBD1, FRZB, TCP11, TMPRSS4, CSF1R, GP1BB, TNKS2, ZNF251, CARD14, FOXN1, ALPK2, NRG1, OSBPL3, ACSF2, TMEM150B, LRPPRC, DUSP4, C16orf54, VDR, ADAMTSL4, EDEM1, DIO3, DEFB108B, SLC37A3, CXCR5, FOXI1, MS4A15, TSPAN1, ACSBG1, TMT1B, MARVELD1, ADAMTSL5, BCAN, TNFRSF19, DPYD, DUSP16, NRXN2, PTK2, SP2, SLN, SAA2, BSN, PML, TBC1D21, PLXNB1, CFC1B, HELZ2, HIVEP2, ITPKB, APEH, BDH1, RAP1GAP, QDPR, RUNX3, POU4F2, ETF1, IFIT1B, NDRG1, TSPAN17, DPYSL5, SLC47A1, DRD5, NIT1, LITAF, RUFY4, PPP1CC, PIGR, CCL21, GPR156, MYCL, CDH11, ACSF3, COL6A6, NFKB2, SERTAD2, EPB41L5, UBL3, CCN2, LHFPL4, EXOC3L4, PM20D1, PATZ1, CHST2, NGFR, LMO2, NR2C2AP, ZNF438, NEURL1B, FAR2, SLC9A4, SHQ1, CDK13, CELF2, CNR2, CLNK, EGR1, CDC42, GNPDA1, LDB2, OSBP2, IKZF3, ADAP2, TFCP2L1, CCDC3, DDHD1, CSK, DHX9, CXCR4, MADCAM1, DNMBP, TDRD7, DOCK9, PTPN1, GOLGA8T, TINAGL1, NPAS4, KRTAP5-10, SLCO6A1, C1GALT1, PICALM, RBM28, MOS, PRRX2, TEX261, SPATA31F1, CPXM1, FSTL3, EIF2S2, NEBL, ZCCHC7, USP3, LRRC15, ELF5, FGFR1, ARL4C, HHAT, BAG3, LDB3, MLPH, WAPL, MSRA, KCNAB1, ART5, CSRNP1, TOX2, GFRA3, IPO8, ACAA2, KAZN, DMP1, NLRP1, KCNG1, PPP1R21, CLIC6, DAPL1, PTTG2, C1QTNF1, UBE2QL1, OSBPL9, SP5, TOP2A, SPESP1, POMZP3, RREB1, RPS24, NEK6, GXYLT1, SLC7A11, RASA1, TLR10, TEX101, CPB2, BTD, ELOC, MBIP, PTGER3, CPLX4, TGM5, PRPF18, FLT1, DYTN, ANXA2, CAPS2, DISP1, JKAMP, DNAJB5, HILPDA, FAM90A1, PGM5, RNFT1, TMCC2, PGM2, GRB7, AHR, SLC22A23, HTRA1, CCZ1B, KCNS2, RPN2, LRRC8C, CACNA1G, PIWIL3, LMAN2L, PTMA, CCDC124, VWA2, MSTN, SLC5A2, RNF149, FXYD2, TMCC3, FRMD6, LPAR3, PLD1, USF3, CCR7, TNNT2, EPAS1, CAPRIN1, PITPNC1, IL3, BNC2, CCL13, KALRN, DEDD2, EPHB2, CCDC180, BAALC, EEF1B2, B4GALNT3, CCL11, PDCD4, CA4, PARP1, CPVL, COLEC12, KHDC1, KRT18, CLIC4, DMRTA2, WIPF1, PAX3, KCNC2, TCF4, INTS3, SMIM20, CACNG4, CSAD, FOXB1, BCL2L11, PIK3AP1, EXOC7, UBAC2, CYCS, RTP4, PILRA, SELENOW, SLC2A4RG, SCGB2A1, SYK, ZNF16, ENAH, MYT1, TMEM81, MMP3, LRMDA, URB2, CFC1, DMRTA1, NTNG2, ASTN2, KCNN3, CEP192, CALU, ZNF445, RALGAPB, DYM, PADI3, PHLPP1, ZFHX4, TLR4, ZNF678, OPA1, SFPQ, PCLO, METTL2B, SLC41A1, GNAI2, RALA, TST, SERINC2, PLEKHN1, IGDCC3, DUSP10, NANP, TMEM250, DNAH2, HORMAD2, ATP6V1C2, SDIM1, COTL1, TANK, GUCY2D, MMP13, KRTAP5-6, CELF4, CPNE5, SCRN1, TMC7, STC1, E2F6, HP, VAPA, MAP1LC3B2, COMMD5, RAB32, AFTPH, SLCO2A1, ZMYM4, FER, AIG1, DLL1, IER3, OLIG3, ILDR1, GPR25, FOXO1, TEKT1, SYTL2, ACTBL2, CYP26B1, AOC1, CACNA1A, ADPGK, FRMD4B, NINJ2, CBFA2T3, GATA6, SEMA4F, CALD1, RAB11FIP4, STK24, GNG7, KCTD17, SOX5, CXCR2, PIP4K2A, CCNG2, ZFR, ONECUT1, CLEC6A, DEFB130A, NAT10, SETD4, ASIP, JPH2, MDH2, PIGZ, PRNP, CLDN19, CTNNBL1, WIPF3, RPN1, PITRM1, TLR5, CAV1, SMPD3, EXTL1, BPIFA2, ZIC2, MYOZ3, C1QTNF3, HSD17B4, TNFAIP3, MMEL1, NPR3, SLC25A18, PTTG1, GRP, C1QA, GLIS3, BCL6, EXOC1, DHRS3, CASZ1, PCYT1A, MMP24, GSTA2, TOPAZ1, SLC35G6, CD55, LHFPL6, ACKR1, ADAM10, RBM22, TMEM64, TBX1, HOOK1, ESRRB, GPATCH2L, CHGB, RBMS1, MYO3B, L1CAM, NEUROD2, SLC51A, GABBR2, NEDD4L, GREB1L, ONECUT3, CNTN2, SERP2, SLC13A2, ING1, MFSD2A, RGS9, ACSL4, FLI1, PTPN18, PTGFRN, TCAIM, THUMPD3, RNF13, TEKT4, CLN6, TSSK3, SIK1, YWHAZ, SNX18, RGS8, STK32C, RPTOR, ARHGAP25, H1-10, ITIH1, HIVEP1, XPNPEP2, TWIST2, TMEM86A, TMEM63B, GPR161, SRL, MYOF, LHX3, RGS3, THAP1, WDR48, MTSS1, CHIA, SLC1A7, OTOP1, CA8, TMEM52B, TGM2, ATXN10, ZC3H12C, ATP10B, APIP, KCNT1, CCDC14, YKT6, GALNT2, NCOA1, DHX15, MELTF, MYH11, HECTD2, CACNG2, VPS26C, SUSD5, CLXN, RBPJ, ZNF572, ADIPOR1, LY86, LGALS8, AGFG1, LEFTY2, NPR1, CDC42BPB, MSGN1, TMEM247, SLC44A3, METTL4, PSIP1, GNG2, EFNA5, CYP27A1, SVIL, NINL, PLEKHG1, OTUD4, WDR5, PEX2, FGFR3, UNC5B, ALOX15, GSE1, PLGLB2, MRGPRG, TMEM14A, PDLIM5, IDH3A, MICOS10-NBL1, LRIG1, KRTAP5-1, TFF1, ARGLU1, NEU3, TCFL5, PDP1, ARNT, GPHA2, BATF2, IGSF9, AQP9, TSC22D1, SPIB, ZNF704, LIFR, RXRA, MNX1, ZDHHC7, ZNF532, TCF20, ADGRD2, LRP1, SLC1A5, TMEM235, AP2S1, RHAG, ALDH1B1, IFNW1, RLBP1, NKX2-4, FGD5, LDLRAD4, MR1, PLXNA1, LAYN, EGFR, TMCO5A, FEV, HSPB1, CHIT1, TMPRSS13, CMKLR2, TRABD2A, VEPH1, EPHA4, PSMC1, IGFL4, IL2RA, ZNF250, ZNF195, MFGE8, DYSF, RTF2, ABHD2, RPUSD4, FOXJ1, NPL, LRRC26, C1QTNF9B, CSRP1, IFNLR1, TMEM92, BRPF3, SARAF, SAMD11, LILRB2, LAD1, SH3BP4, IRF8, LOXL1, CHRNB3, OLR1, HMGA2, ERMARD, ETS1, LINGO1, CABLES1, ZCCHC2, SP3, SPRY1, SPSB4, CYP2S1, STT3B, CYP2F1, RRAGC, CAND2, AMPD2, ATP6V1C1, MAPRE3, WNT16, HES4, ZRANB1, PCGF5, FOXD4L3, PRKCQ, SLC35C1, EHF, SPNS2, KDM2A, SYBU, GPATCH8, EPHA8, TNPO1, CDC42BPA, PPM1B, ATOH7, MCF2L, CSF1, UMODL1, MGAT5B, MTPAP, STOM, DAB2IP, TDRD9, NAV3, KIRREL1, LRRC4, HOXC8, MARK2, ZBTB7C, VSIG10L, PALD1, SMAD6, KIAA1217, RARG, COG6, PABPC1, LBP, NOVA2, CBX7, XAF1, S100A10, CHRNA1, AP5B1, HDAC7, PRR15, CCM2L, LRATD2, EDN2, MUC17, RAX, PRMT8, DNAH5, ECHDC3, XIRP1, PPP2R5C, TMEM163, CD47, VASH2, BIRC3, TMPRSS2, TYW5, GRID1, DDX50, TXNL1, ALDH1A2, MTMR3, EFHD1, CLDN10, ANP32A, TMEM97, PAPLN, FGF7, RASSF8, SLC8A1, SLC51B, SLC49A4, EIF4B, PSAPL1, METAP2, FZD2, TNFRSF1B, NRXN3, HLA-DOA, SLC12A7, MRGPRF, H3-3A, NUS1, MUC8, ANKK1, ARHGEF7, LHX5, GHRHR, HLA-DPB1, C1QTNF9, CXCL11, CD2, GP5, SLAMF8, SNX13, CCDC167, IGF2, TMEM72, OR2AT4, BMP4, STX17, COL15A1, UPP1, UNC13A, ARID5A, AFM, SMAD1, HOXC6, POU2F2, SH3PXD2B, NOP53, APTX, GALNT9, TVP23B, MACROH2A2, IMPDH1, FOXD3, ELMOD1, PSD, BANK1, MYPN, NTMT1, MITF, CHRNB1, SOAT2, PGS1, SEC11C, UBE2I, SKOR1, PDE4D, C19orf38, ADAMTSL1, CHI3L1, WNT9B, PCCA, CHMP6, MYBBP1A, PAM, CLPB, ATP6V1B2, ZNF391, DYRK2, ABCB10, RGPD5, AFAP1, RBM15, TMEM202, EN1, PLEKHB2, SCN11A, RPLP1, PIK3R4, YAP1, ZNF469, TMEM53, TCIM, ARHGAP31, APCDD1, CDC23, CEMIP2, FCGR3A, GATA3, FGF18, CLVS1, RAB3C, DAOA, SCN4B, GOLGA8J, REG4, ZNF687, TBC1D19, NAV2, BMPR1A, NIPAL2, PIK3CD, ACOD1, ALOX12B, GEN1, PLXDC1, COL1A2, AFAP1L2, XYLT2, CSNK2A1, EEPD1, SMAD3, PTGES, BFSP1, ABCG1, PPARA, MYL10, NCCRP1, NPC2, UBD, MED13L, BLCAP, ZMYM6, RIPK4, NEO1, EIF6, GGTLC2, AIF1L, INTU, REEP3, PGPEP1L, PPP1R14C, HCK, BCL9L, CABP1, SELL, CPED1, MON2, CACNA1E, SGPP2, PFKL, TRIO, MED27, PLET1, TNIK, TMEM164, NARS2, IBSP, IFT27, EGR3, EXO1, KLHDC8B, PADI1, PLEKHA7, NTN4, SNAP25, GATA2, ZNF92, ANK1, IRAK1BP1, SASH3, NOCT, TRPV4, LYZL1, DNAH6, ATG4C, ZHX2, TIGIT, EML4, FAM53B, CHAD, PNPLA1, NUAK2, ZNF705B, MET, GGT1, SLC9A9, NCF4, SMAD7, P4HA2, DAPK2, PABPC4, PIK3CG, TARDBP, RAB39A, CRYAA, OR2S2, MRGPRX3, CHRNA6, NECAP2, CDH5, ZNF467, FUCA1, ANO6, NOL11, NFATC2, HES1, SEMA7A, SPINK8, SP6, ZNF407, CCKAR, POLR2J2, HCN4, NSF, RASA4, LASP1, NOG, TSLP, RBL1, CNDP1, RHEB, ROCK2, RAB44, CTIF, GPCPD1, CSF2, MUL1, METTL6, GOLGA8K, IGFBP4, TNKS, NES, ACSBG2, MARCO, PTPN5, CCNI, PDIA6, LAMC1, EMSY, CUX1, SLC18A1, EFCAB12, PAX6, ITGB1, WSCD1, DDR1, SULT1C2, PLEK2, RAMP2, PSG5, TBC1D3B, TJP1, PLEKHG7, COMMD4, IL20RA, LCOR, TMEM270, ARHGEF28, UQCC2, EHBP1, FRG2C, RASSF5, ZRANB2, NRP1, BMP2, ABRAXAS2, KCNB1, ZMIZ1, DGKG, BRD9, TRPM3, ELN, TFF3, CD44, SIRPB2, ADAM28, CNTN3, PWP1, CDH13, KCNH2, PGBD3, SLC25A33, SNORC, DLG1, ENC1, XRN2, LIF, PDXK, PRSS16, APLF, CNTLN, RAB11A, PROK2, HIF3A, CHRFAM7A, IGF2BP1, TUBA3D, CCDC141, ZFAND2A, ABCB5, DRGX, PDGFRA, PIK3R1, CLCNKB, RNASEH2B, EPS15, ZNF664, FERMT1, ALDH3B2, CPA6, ANKRD26, TCF15, RASAL2, ST3GAL1, RFX2, TENM4, SMAD2, PDE2A, PRMT7, SERPIND1, KIT, ARHGAP5, CARTPT, RRN3, MAX, GRIN1, COL13A1, ACTN4, CD209, CDC25A, VEZT, GALNT10, MYO1E, RPH3AL, PARD3, SGSM1, TMEM229A, MAP1B, KCNC4, TP53I11, HHIPL2, PLEK, MASP1, PSMA2, OPN3, EBF4, CLEC4E, JCAD, TRAF6, SCUBE2, ZNF32, GRHPR, PSG4, PKNOX2, AIM2, AICDA, OR1Q1, ANKS6, TNFAIP8, PDCD2, VAC14, NR5A1, SLC6A19, PDE10A, ASAH1, IGDCC4, KRT6B, LCP2, GIMAP5, SLC6A16, EGLN3, XPA, TMEM185B, SLC6A11, FSTL4, BTC, PDZD4, NBPF15, FAM194C, AKAP6, ZACN, ABI1, GOLGA6D, CLEC4M, PTBP2, BFSP2, EMP1, PLA2G3, GRHL1, SYT6, CAMK2B, RELL1, DNAH17, LBX1, TNFRSF9, SLC44A4, ADCY5, CD300A, DDX11, CREBL2, CACNA2D4, FAM241B, TTPAL, POU3F1, HAPLN4, TLN2, CAPN12, PXDC1, MLN, PRKAG3, GADD45B, SEC61G, MAST4, SSR3, ARG1, LEMD2, DEFB131A, ADGRL1, TRIM15, ABCA3, SUB1, CTNNB1, NMUR1, C11orf87, IRAG2, COL9A3, RNF220, NDE1, WNT3, TMPRSS6, TPSD1, RFX8, NCAPH, SLC41A3, EPS8L3, HEXA, PLAG1, TMTC1, TEAD4, RHOU, SYT14, OR1B1, FUT8, EFEMP1, SMG1, KATNAL1, STUM, NPC1, TAGLN2, TARS1, UNC93B1, ACOXL, SELE, LBR, PEBP4, KRR1, MYO18A, FEZ1, B4GALT4, EPHA2, PLAC8, LCN2, PGA3, DHODH, CHMP1B, FBXO31, UACA, INPP5A, GLI2, AREG, ARSG, ECI2, SEC22A, NRF1, PGM2L1, FAM185A, TMEM201, GRIN2B, TANC1, KLHL12, SERTM1, MYOM3, OR13J1, NAT8, MGME1, YJU2B, SRSF2, PRKAG2, SHOX2, IFNG, CCNA1, CHCHD3, ZDHHC22, TRIM31, C5orf15, NENF, TAF3, OSMR, FCMR, UBE2H, TRNP1, ABCC3, SKAP1, HVCN1, BANF2, PODN, KCTD12, ABCC2, TPGS2, GRM1, MLLT6, ROPN1L, KNCN, TBC1D2B, MAL, MAP3K8, ANKRD46, IFNL3, TRH, TMEM51, MAPK13, RASSF6, KRTAP5-2, LMO1, RASGRF1, SLIT1, CHD7, PIN4, CCDC8, P2RX2, UNCX, RNF112, ABCA13, MORC2, HACD2, VSTM2L, HK3, RUNX1, AIPL1, NOS2, DLX4, LHX6, INPP5J, MPEG1, PTCHD1, OR13A1, UPK2, OR4F16, ATF6B, SELENON, DUSP21, CD180, TPCN2, POPDC1, CD1D, ARHGAP39, ELP4, ZNF618, CACNA1S, ADRA1D, ZNF827, IL22RA1, RNF157, AKAP7, ESM1, PPP1R1B, TPGS1, KLF3, CUL5, UNC5A, KRTAP5-5, ARPP21, OSBPL5, GSTM4, KRABD3, CYP2J2, DSCAML1, PARVA, LIPC, DYRK1A, VKORC1L1, UBE3C, KAZALD1, FXYD4, SEC16B, MATN2, COPRS, SAA1, F3, PHLDA3, POMP, TMEM266, PARD6B, CYP1A2, UBL4B, RYBP, DAP, BCAT1, SLC39A8, SLC6A1, PIM1, ABHD5, NPTX1, CD101, ARHGAP23, RFX3, ANK3, CNOT6L, LZTS1, LRRC8D, ATP8B1, IP6K3, CNIH2, PPP1R3C, INPP5F, SLC29A2, MAP3K1, HERPUD1, PHB1, CCNF, ADAM30, COLGALT1, USP44, KDR, KBTBD8, BTG4, CASS4, TAF5L, SMO, ABTB3, CRTAP, SLC25A36, CEP78, PDZRN4, MED15, TEAD1, RAI1, BBX, STRA6, NR4A3, PLA2G2A, LRRC32, STAT4, PRRC2B, GOPC, EIF4A3, MOXD1, MN1, CYP11A1, SPP2, AVPI1, PPP6R3, SPATA13, ZBTB20, TLE3, GAPT, LIN28B, MBNL2, SMIM23, TNRC6C, B4GALT5, ZBTB46, ZNF503, WNT4, ETV5, CYTH4, RECK, STOML1, SPATS2L, CCL8, TSPAN18, LPP, NLK, ANAPC1, F7, HAS2, TMEM215, RASL12, GNAT1, SMARCE1, NUB1, NCF1, ZMAT4, SPATC1, SETDB1, MEIS2, P2RY1, CLEC7A, ALX3, COLQ, BPIFB4, FHOD3, LAMA3, GCNT3, PCDH18, EGFL7, STOX1, RTN3, KIF19, RHOD, CACNG1, TNP1, NOTCH1, PITX1, GAP43, USP17L2, NODAL, BET1, LIPG, KIFC3, SULT1C4, CLK3, THSD7B, THBS1, PRXL2B, CACUL1, ZNF281, SLC9A1, BCL2L14, EZH1, MATN1, PTGIS, AMPH, ARRDC2, USP10, COL6A5, NAGK, PLK2, SCD5, TCTN1, HERC1, SNX9, PARP16, TAC4, ETV7, ZFP37, TNFAIP2, EGR4, HSPB3, ADCYAP1R1, TMED3, AGPAT2, MMP23B, FEM1B, RUSF1, CREG2, OR9Q1, THUMPD2, QPRT, MEGF8, CUL2, CALB1, CRLF3, AUH, ARRDC1, RPIA, B3GNT2, IGLL5, POLR2M, ZNF518B, DGKI, LYZL2, TFRC, RBBP8, LAPTM5, SKAP2, ELAVL4, OVOL1, BAMBI, TSPAN9, KCNE3, PDIA5, TNS1, ATG101, POFUT3, RALGAPA2, TRIM29, NAT1, IGFL1, FGL2, SKIDA1, RTN1, LCP1, MFAP3, ETFA, PARP4, B4GALNT2, KCNJ11, RPS6KC1, BTRC, GYPC, KRT80, ADAM23, CDV3, MEGF11, COMMD1, BTBD17, ADTRP, LHX2, IL6ST, PDE4DIP, S100A11, TPRKB, NBPF1, MEAK7, NPBWR2, GPRC5C, ATP8B3, LILRB5, NANOS1, SRCIN1, GGT6, NR5A2, GOLGA6A, SLC9A2, NMU, FRMD4A, SLC30A1, FOXE1, FKBP4, CAPZB, KDM6B, NECTIN1, AGBL3, FOXF1, IRX4, CYB5R2, BRSK1, KDM1A, OR10P1, TMEM150C, SYNDIG1L, RAI14, SIPA1L2, DCP1B, EBAG9, CRYBA2, OLFML3, DRD2, VANGL2, GPR148, VRK2, ACMSD, PMEPA1, NFAM1, PKDREJ, TPSAB1, SESTD1, SIDT1, CYP26A1, E2F8, METTL18, HAO1, MLEC, HRH3, CCND1, SLC2A1, PCSK2, IL12A, SDC3, SLC30A5, NCAN, FXYD6, NXPH4, SUGCT, NHLRC3, ADCYAP1, ZAP70, RPL30, CACNA2D1, PPM1H, TMEM8B, LANCL2, KANSL3, TRABD2B, CACNA1C, SDSL, MAST3, ASAP2, PSG9, PIK3IP1, SFMBT2, MEFV, MED10, MSX1, KRT75, IFT22, KCNQ5, IGFL3, IL2RG, EIF5, SCUBE3, ZBTB40, CTNND1, MS4A10, HAND1, ARID2, NECTIN4, COX7C, CD276, ALOX15B, SHCBP1, GRHL2, PIK3R3, E2F7, IL15RA, SYCN, ZNF564, GLYATL3, LAMC3, GTF2IRD2, DENND3, MIB1, RASGRP1, CAMK1D, NANOS2, PLEKHD1, CDK1, DMBX1, VPS37C, IRF2BPL, VEGFA, KCNK13, SH3GL2, SLC39A9, ZBTB8B, TSLIG3B, TMEM40, NKX6-3, MAP4K4, HSD17B3, RAB2A, SRMS, SLC1A2, ELOVL6, ACSL6, RPL37A, CDCA7, CCT7, C3orf80, TP53AIP1, TNFSF9, DIPK1B, ASB1, MMRN2, CA12

Column: 41467_2020_20765_MOESM6_ESM.xlsx-C_open_4hr_K4me1_2_K27ac-Ontology
Caption: species using comparisons of RELA ChIP-seq and ATAC-seq data from mouse and cow (Fig. **3**)  Supplementary Data 3
Genes (1668): MEF2A, IL6, CDK5, CIAO2A, APH1A, SLC24A3, GULP1, HOXA3, CACNA1A, FAM3C, ADARB1, BAK1, CCDC8, CSNK1G2, BPTF, ASAP2, ARHGEF16, RUSC2, SET, HCAR3, CYBA, ZNF22, H1-1, CDYL, PLAC1, SIK2, IL6ST, CUX1, IER3, TRIM38, CENPT, CLDN6, SH3BGRL3, TMEFF2, PITRM1, MYPN, GPR21, LIMK1, PHTF1, JUND, SLC35E1, CRK, RPL26L1, RPGR, MYL9, SMNDC1, GDI1, NSRP1, VASH1, HOXA2, SYNGAP1, ROBO3, ATOH7, SLC35D4, R3HCC1, POLR3GL, GDPD5, MLLT3, ST6GAL1, NYX, FRMPD4, XAF1, AP3S2, NBPF3, SLC7A6OS, EPHB6, MID1, SIPA1L3, RUFY3, INHBA, ERAL1, CCND3, ARHGEF11, SCML4, PPCDC, PEX5L, ZNF438, SELPLG, PIWIL3, MSL3, DSTN, ARRB1, KCNMB3, ETV6, SULF2, LYZL2, NOVA2, SH3RF3, SLFNL1, FOXC1, SLC10A7, HELLS, PEAR1, USP13, BTBD6, MAP3K1, HCFC2, CYRIA, CCNL2, PSME3IP1, MEX3A, HRC, AP1S1, PPP2R5E, PFDN1, PLPP7, INPP5F, GRK5, PEAK1, EPAS1, B4GALT1, PACS2, PKIG, COPS6, CREG2, APOL4, MOB3A, PLEKHH2, TATDN2, COL8A1, PTPRC, SYNPO, POLG2, TMEM204, RAB43, STUB1, ONECUT1, THOC6, MCPH1, CLCN1, CD63, ATXN2, SH3TC2, EIF4E, DAPK1, SEMA3F, FBXO31, ITPR2, FAM20C, GRM5, DDX28, MUC2, FLI1, HNRNPA3, MCEE, ACTN4, CCK, RNF169, RFC2, RNLS, TNK1, FCHSD2, SCAND1, NFKBIA, XIAP, RPUSD4, ZC3H7A, RPL36AL, VAPA, PHF3, ENC1, GHSR, CCNJL, FAM53B, EIF2A, CHKA, HOXB4, WNT2B, MINK1, LYVE1, ARHGEF28, NEDD1, G6PC3, PRELID3A, DCBLD2, SRR, ITGB1, SFXN5, PAPSS2, GARIN2, BTN2A1, RRP7A, ACSL3, RBFOX2, BBOX1, RGS3, ERI1, MCTP2, RANBP3, MAFF, NEK6, CAPN12, ABI3BP, SLCO3A1, ELFN2, UTS2B, RYK, IL2RB, B3GNT6, TMSB10, ABHD17A, MUC5AC, RND3, EMCN, RASSF1, HES1, CSF2RB, EIF4H, UQCR11, SH3GL1, CENPV, DLGAP4, ANXA11, OAZ1, NT5C, FARP1, KMT5A, NR3C2, IMPG2, INF2, RAB44, SACK1D, IFFO1, ZNF638, ATP6V0A2, FBRS, SLC38A2, ADM, ZGPAT, BIRC7, HEY1, CTCF, CPE, SPINT4, MGAT4A, ARID1A, PLEKHO1, PPP5C, MED15, ADAM9, MYOZ3, GPSM1, YPEL2, FZR1, CLDN5, DGLUCY, GLOD4, TMEM120B, MAML1, DCAF15, MYO18A, AADACL2, SNAP47, NPC1L1, XPO7, ABCC2, AIFM1, LMAN1L, ZC3H18, GLIS2, SWAP70, LDLRAD3, KYNU, MTCH2, TBX18, ZNF180, PLEKHG6, GLIPR2, AGPAT3, POR, FURIN, RRP1, B4GALT5, YBX1, LSG1, ACOX3, SLC67A1, SULF1, TMEM250, ANPEP, HSF4, LY6G5C, RIN3, PTPRZ1, MAPRE2, GIT1, TGOLN2, REEP3, OXR1, PIGL, SHB, GGT5, FNDC3B, BCL2L2-PABPN1, RIPOR1, MAPKAP1, CPLANE2, SPNS2, FASLG, PXN, ADCY8, BTN1A1, PLIN3, USP9X, SLC29A3, MAPKAPK5, DDHD1, EFNA3, NNT, DNAJC18, BRCA1, SLC75A1, RASGEF1B, HSPG2, APLNR, ALS2CL, WNT7B, ZNF385D, MGST2, NT5E, IL15RA, RBMS3, KMT2C, REXO4, SNRPC, TSC22D4, ABCD3, GRAMD4, CLDN34, ME3, METTL4, ICAM2, MKI67, MSH6, C15orf62, PDE6G, FRMD8, DDC, PLK3, HTT, TRAF3, HDAC7, ZBTB9, CDKN3, FBH1, GATD3, CYP1A2, MTCL2, PPP4R3B, RAB11A, JUN, GDF5, CCDC66, IFT38, SAMSN1, TM2D2, TBC1D10A, DYNC2H1, CHRNE, ABHD3, TRAK1, KLF16, RPS14, JPH2, CRAMP1, ATG16L2, GSDMB, MEGF11, PLLP, METTL15, FLNB, KCTD17, FCSK, TPP1, LGR4, TEPSIN, MAPK11, TNFSF18, RHEB, NR3C1, RRAS, SBNO1, ALDH2, EFHC1, PMM2, RPS6KA5, ADAMTSL4, PLK2, FRMD4A, NELFA, ETFA, IER2, CORO7, FHL2, PLOD2, TNFRSF10C, PPP1R13B, FASN, CCSER2, ARHGEF12, RAB11FIP5, KDM1A, SLC25A51, MGST3, LINGO3, NAGK, SF1, FIGNL1, SS18L1, KAT6B, SAMHD1, GEMIN7, RPF1, TPM1, UCP1, FNBP1, IZUMO1R, ZBTB7A, TEKT3, ZMYM2, CLIC4, ASH1L, MAT2A, MAP2K7, FAM163A, RASGRP1, SH2B3, TTC7A, TOP2B, LCAT, CLDN19, FKBP1A, RHOB, RALA, MAP4K4, TWSG1, ITGB1BP1, VASP, NCOA7, CAP1, C1orf87, MCL1, TBL1X, MYRF, CREM, BCOR, FAM194C, SRCAP, MAPKBP1, SERPINH1, TMEM14A, BMF, NR2C2, AZIN1, ZNF296, ST6GALNAC6, HADHA, MED22, SVIL, WASF2, PCDHGC5, PNMA2, DGCR2, SLC7A6, TSPAN5, ADGRG3, OPA3, GIMAP4, VEZF1, CBLN4, PCGF3, CORO1B, CNOT12, SENP8, COLEC12, DZIP1, LTBP1, CAPN11, COL27A1, NHERF2, CAPG, PPARA, RPL13, BMP8A, MEGF6, HIF1A, PRPSAP1, BMP6, ECI2, PDK2, FANCC, WSCD1, DPF1, PDXK, COA1, YBEY, KLF12, KANSL3, SEC22A, STARD13, CEACAM19, AP2S1, RAB10, NOTCH1, GPR34, FAAP100, ETV4, IKBKE, ARHGAP26, TRIB1, GAS6, NLRP1, ZCWPW2, ZNF367, NSD2, GRINA, PROX1, SRRM1, CPLX1, MARK3, OTC, SPI1, SRGAP2, BNIP3L, STK17A, GNA11, LSS, GALNT11, RUNX3, ABHD16A, FIBP, RHOJ, PTPRG, CARD10, TMEM247, CORO7-PAM16, USHBP1, CCDC85C, ADD1, DOHH, CCNY, EXOC3L2, RFX8, P4HTM, CDC25A, NDST1, TUSC2, ARAP3, GPI, LAS1L, CDKAL1, ELF4, MAP4, FZD4, CABLES1, SLC29A1, FILIP1L, DDR1, CHCHD3, IRAG1, OGG1, CAVIN2, H1-0, BCAR3, PLD1, TXNDC15, PSMA7, FAM3D, CLIC6, ZNF467, RPL15, CDK17, RUSC1, PERP, TUBB2B, ANKRD13B, IQCN, SUN2, CCDC3, WASHC3, CDK14, UBAP1, SOBP, MAML3, METRNL, PIGU, PAM16, PTPRA, CUTA, GPR107, CMIP, ZEB1, IMMP2L, CCNJ, ARHGEF7, TMEM94, RBM26, MLH1, XRRA1, CALM1, LYSMD4, PDCL3, TIMM13, LDLRAD2, KLHL13, TSKS, EED, CCDC85B, TMEM163, SETD7, OR2S2, ZNFX1, ALDH4A1, TIMM22, TADA2B, IRAK2, GEMIN6, CPNE5, FERMT3, XXYLT1, THRA, NAA20, AANAT, RARA, LSM14A, ZFX, PDGFC, LRRFIP1, KLF6, FGD5, DAGLB, HBP1, TRIM47, CDC42BPA, ADI1, C6orf15, HDDC3, PITPNM2, DDX46, CLTB, GNRH2, DNAJB12, AP5Z1, WDR18, ITPR3, CDC50A, AGBL3, TPD52L1, ZNF623, SIN3B, COL21A1, MACROH2A2, TNIK, HNRNPM, FGL2, LTBP2, PUSL1, ACTBL2, TLL1, DNAH17, TRAM2, KRT80, PARVB, DISP2, NQO1, ACAP3, LAX1, SPATC1L, VTN, PIM3, JCAD, ZBTB42, LTO1, HEXIM2, B3GALT6, HLA-F, BCL2L14, TRMT44, PHACTR1, PRELID1, LETM2, ORMDL3, BMPR1A, FGR, ATOH8, SH3BP2, TSC2, LIMA1, HMG20A, CRIM1, JAK1, IPO7, SEC24D, HRCT1, ETS1, RDH5, PRL, RAPGEF6, NNMT, HOXB3, ZYX, MXD4, GFUS, SLA, AKAP12, CAMK2B, CCL17, GTPBP1, UBE2V1, PCDH18, TRIOBP, SLC25A25, ANXA2, CTSO, UPK3A, PRR5L, TNIP2, RPLP0, NFAM1, SERPINB1, ARSA, SELE, PRR12, HINT3, TSHZ1, MYO1C, TMEM184B, NXN, BPI, SLC9A1, IRF8, SLC34A2, MMP14, ZNF341, MPND, SLC15A1, NPTN, CISD1, HCAR1, RHOT1, PACS1, TGM2, RBM44, ARHGAP12, EPB41L4A, MYNN, RHBDF2, PXDC1, RGMB, PDE10A, MKNK2, MBNL2, NUTF2, SDCBP2, DAD1, NREP, EPHA1, HMGA1, HS1BP3, CCDC88A, NUP50, NAMPT, CLDN20, QRFP, PDIA5, TMEM266, FKBP11, RAB12, HNRNPC, TCF3, PTBP1, H2BC17, TDRD3, TRIM56, SMAD3, DCHS1, PTCH1, MCMBP, MAGI1, GPHN, SLC22A23, ARL3, VMP1, PARD3, PLSCR3, FOXO1, TCIRG1, KLLN, MICAL2, RELT, SMYD2, ZNF32, CLIP2, TMEM167B, PFKFB3, BABAM1, UTP3, ARFRP1, ZMYND8, PLEKHG1, DPEP3, QTGAL, HAUS3, CDC40, CIC, RAB17, ZNF532, FBXO24, VAT1, PSMB7, IGLL1, GADD45A, SAP30L, AGAP3, NRF1, UBE2J2, ABHD15, ZFPM2, FABP6, HLA-A, FZD8, PTPRM, SERINC4, MAP1S, NFIL3, ADO, FLII, DPF3, WWTR1, RC3H1, DYNLT4, MGAT2, ABL1, GBGT1, TMUB1, PSMA6, NAA40, CYP11A1, RNF185, MRPS23, KDM4B, TIAM2, AMOTL2, CLEC1A, FXN, PXDNL, CCDC47, SCHIP1, DOCK6, MRPS28, BHLHE23, TAMM41, SYNE3, MANSC1, TRAF7, TMEM82, CHMP2A, ATOX1, KRR1, F2RL1, RPL39L, POU6F2, LMBR1L, ITGA11, SLC2A6, RALY, GDF15, FOXC2, BCR, FAM107A, KIAA0513, RNF157, KXD1, CALM2, CTSL, ZSCAN9, DOK5, GALNT10, GGT1, SKAP1, CALD1, RHOF, TEX2, MTHFD2L, ABCG1, ZNF397, PTPA, CCL22, MMP15, UNC13B, GMDS, SNED1, ELL, CSK, PLXNB2, MSH5, ZNF608, AMOTL1, CORO6, TAOK1, NDUFAF8, UPK2, NSMCE2, SBF2, PPP3CA, ILRUN, NANOS2, IRF2BPL, UPF1, CLN8, RAB24, KCNC4, MAP4K2, TRPM5, CPO, APOL5, RAPGEF5, MPST, STAT5A, PGF, SLC48A1, LASP1, ACAN, HEY2, BCL9L, THAP2, ST6GALNAC4, TMTC3, SSH1, SPATA24, ELAPOR1, HBEGF, PPFIA1, FCHO1, NAV2, SBNO2, ABR, APOL1, RGS12, SLC16A3, SHANK3, TMEM270, KPNA2, NPAS2, STAP2, RBM39, UACA, APRT, SREBF1, EFNA1, SNAI1, POLR1B, TAS2R41, TMEM255B, BANP, CDT1, PIGV, SPATA21, ENY2, RAVER2, TNRC18, GJD3, RGS7BP, COL18A1, ZHX3, AGBL2, LDLR, CEACAM16, MERTK, PGAP2, MGAT5, STAT3, GAPDH, SARM1, H3C12, VWA5B1, SHISAL2B, UBA52, PIK3CG, SF3A2, SLC41A2, FGGY, EXTL3, CWC15, RAD51B, JOSD1, PTH1R, UNC13D, TEX29, CDCA7L, SNTB2, RPS6KL1, PLXND1, CAPN15, ATP2B4, UBE2M, STEAP1B, ARHGAP29, TPO, RPS7, TM4SF4, EPO, TCP10L, COL5A1, AKT1, RUNX1T1, GP9, PREX1, DOCK9, XDH, NR2F2, TNFRSF10D, FTH1, LRSAM1, CASKIN1, USP7, RBBP8, GTF2I, METTL18, RDX, TMEM87B, QPCT, EFNB2, ART4, CHGA, NPAS1, GPR68, MCHR1, IFT140, E2F8, PRSS1, MPRIP, PPP1R16B, KAT7, ZNF385A, CTIF, SEMA4A, GNA13, FGF10, PLCB2, RSL1D1, MPHOSPH9, DAOA, ZNF710, GPR84, RNF112, MACF1, TANC1, BCAR1, EPCAM, PBX3, RGS10, MSN, LACTB, UNC5B, AMH, TOX2, H2AC17, RAB27B, PLVAP, GNG12, MEOX1, P2RY2, PICALM, SNX1, ADORA2A, AP1M1, MVP, HHIP, TGFBR2, IFT43, DOCK4, CTTNBP2NL, ZBTB16, ZNF365, MYCN, TSHZ3, NEBL, USP39, OGFRL1, MCM3AP, PLCG2, NACC2, MMRN2, HIC1, FUT8, ELK3, SIM2, ROBO4, BCL3, COX7A2, KLF2, TBL1XR1, CLEC9A, CHD3, SLCO5A1, ZSWIM4, ISG20, ITPK1, ZNF512B, MLLT6, HAUS4, STRADA, TCF4, PDGFA, PCDH1, COL10A1, HOOK3, CREB3L1, ERF, SERPINC1, ADGRG1, ACTG1, KLF3, SMAD6, LIMK2, ZNF500, YWHAE, AEBP2, GLRX, LCK, TPBGL, PANX1, ZNF629, DAZAP1, RIT1, GIMAP6, NUMBL, KIAA1217, FEM1B, MAP1LC3A, GIPC1, EYA2, LRP8, ADRB2, LINGO1, LARP4, DUSP6, IDH2, DCAF12, DRAM1, CXCL2, PTGIS, CAMK2G, HYPK, RPL7L1, NSUN7, PKD1, SKI, NANOS3, DENND3, DDIAS, C1QTNF12, GAPVD1, TXNIP, ATP13A3, PPFIA3, TGFB3, ADAM10, PODXL, GHITM, MTAP, GPR146, HLCS, TNFAIP3, RAB33B, NOTCH4, PPP1R35, PTPRE, SERPINB9, CAMK2N1, CD47, DEDD, ST8SIA2, DHRS13, DST, KLF7, MPG, RIN2, SSH2, CLCN4, EDN1, NUDT16L1, CLVS1, HLA-G, NEURL1B, BST2, CPT1C, MISP, TRIP6, LRRFIP2, CANX, PHLDA1, LGMN, RARB, DNM3, TBC1D14, PVR, MAX, SLC2A2, SCGB1A1, CIITA, RAB6A, SYT11, SCOC, NR2F6, CKB, DMWD, P2RY6, PLXDC1, SMIM29, TNFRSF1A, PHLDB1, WFDC3, RILPL2, RPL7A, SLC38A1, RXRA, NTHL1, OR5AU1, FAF2, ANKDD1A, CXCL12, SSBP3, KCNAB3, KLF10, APCDD1, RPS19BP1, PLXNA4, TBC1D22A, MUC1, SPHK1, RASGRP3, ATG101, ADAMTS9, SDIM1, CSNK1E, RGS6, RAP2A, MEMO1, NCF1, DYSF, CLDN15, SOCS1, LDB1, ANKRD1, MTSS1, SSPN, HOMER3, GNG5, DHH, HLA-DOA, ITGA5, PPT1, IFNE, CPN2, TMC8, RAB30, GPBP1, EML6, ST3GAL6, CASKIN2, SRP14, PRPF18, SLC26A7, TXNRD2, UBE2H, HPS6, ZNF311, CD302, CWC27, CTSC, SIGIRR, ZCCHC14, LRRC25, ECE1, NUP214, SEC11C, DDX39A, REXO1, MYO10, RBMS1, KCNJ1, SOCS5, RHOG, AAGAB, MAEA, SOX4, NFIC, CTAGE1, LTC4S, JUP, ISYNA1, PTHLH, FST, PLD6, MAP1LC3B, SLC45A4, SCYL1, SCN4A, ZFP36L1, LRP6, AUH, RAB11FIP4, MTHFD1L, MYH9, BMP4, CHMP4B, GDF1, MED16, RUNX1, GPR3, ZNF536, SLC12A4, ATG14, ARID5A, UBE2E1, RSPRY1, CDC42SE2, NFIA, SNX11, RPL3, LFNG, FLOT2, RAB3A, POU2F2, TMEM41B, BTBD2, RAI1, EPHB4, GOLGA1, SPTBN1, ACVR1B, COPRS, HEG1, NTMT1, LMO4, ARHGEF3, TTL, OBI1, PGAP1, RAC1, FGFR1, AGPAT2, DIAPH1, DDX3X, FES, ACER3, TSPAN14, ARHGAP23, FOXK1, SLC12A8, TMEM44, CORO1C, F2R, SYT2, NUDT14, NUDCD1, RASSF3, DAPK2, SAMD1, CTRB1, TFPI, AHDC1, RAB31, SERINC3, TBL3, USP31, MYBPC3, EGFL7, SLC35B1, APBB2, RER1, FOXL1, PHF20, MYLIP, BRPF1, TRIM27, TNPO2, GOLGA6C, RBM5, TUBD1, FBXL8, TNS1, NT5DC1, ICOSLG, C1QTNF6, FBLIM1, CSTB, MUC13, DAGLA, LRRN3, DDR2, NOB1, ZNF598, GSAP, THSD4, ARID3A, ALDH9A1, ORAI2, MKLN1, CX3CL1, CDC45, FBXO11, APOL2, ARVCF, TOR1AIP2, NCS1, DLGAP5, PTCRA, MAGI3, RPS3, ORM1, ENO1, MTX2, PPP3R1, PRDX6, COL13A1, CD59, CAVIN1, ATP5MJ, ZFPM1, NIBAN2, CD81, ARPP19, SCAMP2, FIS1, IQCJ-SCHIP1, CERK, CHST12, HDDC2, COLEC11, PLEKHB1, CRELD2, RNF113B, TRARG1, PIGC, LHPP, NFATC3, SIRT7, CETN1, P2RX4, MYG1, NAPG, ATP6V0D1, ARPC5L, SMIM24, MTA2, CHST11, WDR6, STAB1, SKIDA1, PAMR1, SART1, PIK3CA, ACTB, ACTN1, PLA2G4B, WASF1, ELN, HS3ST2, RIMS1, IFT57, CLDN12, STYXL1, CAMKK2, SDF4, KL, ZSWIM2, KMT2A, TSGA10, ZNF250, RNF44, ATF4, PLAC9, VGLL4, PARVG, CACFD1, LAPTM5, TMC6, PIEZO2, MFAP4, RPL12, FOS, TSC22D2, SREK1IP1, RRBP1, VIPR1, ERN1, UBAC1, PLCG1, ACTRT3, CCIN, PJA1, PRKCH, IFFO2, KITLG, ZFP36L2, TG, POFUT2, NLRC5, MIEF2, TLE3, ITGB6, NAA60, DGKZ, RASA3, UNC45A, SEC22C, PABPN1, DLGAP2, MOGAT1, F2RL3, SMAD7, TJP2, WBP2, H1-8, SLC38A4, UQCC2, SERPINE1, CDC42EP1, LRCH4, AADAC, NFAT5, CAMK1D, FDX1, LAMA4, PRDM1, RNF170, TBKBP1, CA5A, RALBP1, CLIC1, ARHGAP21, AHNAK, TSLIG2, LMNA, GNS, POLR1H, PREP, CARHSP1, DHX57, SMARCA4, NRP1, TCF7L1, DSN1, LTBP4, DHX40, APPL2, TNRC6C, PXDN, EIF3I, TUBE1, DNMBP, TFB1M, ATG7, NBEAL2, THBS1, RND2, TRPM4, BRD2, CTAGE15, GSE1, IPMK, CYB5R3, PLAU, ZNF277, KDM5B, SLC6A4, ZNF618, CHD7, METTL14, PRKG2, TFF3, STRBP, MAFG, TBC1D9, CSNK1D, JUNB, TVP23C, METRN, NR1D1, SMU1, GNAT1, CREB5, SPIRE1, PFDN2, TFG, FJX1, SERPIND1, TRNP1, MYBBP1A, DNAH10, ANAPC4, STKLD1, HEXIM1, FCN2, ABCE1, ULK4, CROCC2, NUAK1, NEIL1, TOP1, ATP6AP2, PRSS23, SOST, TNFSF4, PDGFB, PGS1, NDUFB9, PARP10, PPP1R9B, DDIT4, DRAP1, PTGR3, TMPRSS9, SEMA7A, RALGDS, RHOBTB3, LUZP1, LOXL2, NRIP1, PABIR2, DUSP1, USE1, TRAF4, ASAP1, JAG1, ADGRL2, NT5DC2, GNA15, ISCA2, SCMH1, FOXF1, RPRD1B, RHBDF1, FOXP1, TCF7L2, CCND1, MCFD2, EIF2S2, ULK3, TXN2, DNASE1L3, PPP1R3B, CYTH4, PCMTD1, LIPC, MYL10, NUCKS1, CASP2, CALCRL, UTRN, MMADHC, S1PR4, ERGIC1, IGSF23, ARHGAP35, FEZ2, TRIM8, WDR44, CIRBP, PRPF6, EVA1C, CLMN, FNBP1L, CHN2, EFNB1
